Paper: PMC7327182
Gene lists read by software from the paper's tables and supplementary files (Rummagene). Names were converted to human gene symbols, whatever the organism studied; row order is not kept.

Column: bsr-40-bsr20194240.nxml--IRGs
Caption: TNM. The RiskScore seemed to be not correlated with any clinical and demographic characteristics (**Table 2**)  Relationships between the expressions of each IRG with the clinicopathological factors in LIHCFABP5TRAF3CSPG5IL17DSTC2BRD8RiskScore
Genes (6): IL17D, BRD8, STC2, CSPG5, FABP5, TRAF3
